Source: Rummagene, which extracts columns of genes from supplementary tables. Genes are given as human symbols even where the study used another organism, and not in the table's order.

Genes (625): MAP2K3, UNC5CL, NIBAN1, EREG, ATOH8, GCH1, MEIS2, ASS1, DEPTOR, BNC2, CGB2, REEP1, ZNF608, MEGF9, IL4R, KIAA1755, SEMA4G, INSYN2B, FAM177B, RTN4RL2, IFITM3, SYTL3, ZC3H12C, SLC2A3, TNFRSF9, CDCP1, NTRK3, TRIM31, TP53I11, LAPTM5, KIAA1217, ANTXR2, SVIL, OTUB2, HHIPL2, ITGAX, SHROOM3, SLC39A8, NID2, CFI, OSBPL6, AMBP, FOSL1, DSP, CLDN2, SLCO2B1, PCDHAC2, DCLK1, RUNX2, HBEGF, POU2F2, CXCL2, CDKN1C, GFRA1, SUSD2, CCL2, CREB3L1, IL1R2, KRT18, HNF1A, SRGN, RCAN1, SMAD6, SLC27A2, PCSK6, PEG10, KCNK5, PELI2, TMEM92, ISM1, TFCP2L1, MAP2K6, TNC, BCL2A1, ALDH1L1, KRT34, ALOX5AP, SPARC, PLPP3, SLC2A14, FXYD2, SGK2, SBSN, DKK1, ARHGAP29, HGD, ITGB3, GBP1, COL17A1, LTBP2, CSF1, TMEM37, AMPH, ECM1, HR, SH2B3, IL1B, FGFR2, WIPI1, SBK1, TM4SF20, KLRC2, RUNX3, SAMD4A, GOLGA7B, FPR1, ZNRF3, MAP4K1, HTR7, FADS2, PTPRD, DAW1, INSL4, ATP2A3, NKX3-1, ERBB3, RAET1E, ROS1, COL13A1, EFNB2, PDXK, ADGRG2, HYCC1, IRAK2, PTPRO, CYP2S1, OLFML2A, LHX2, CSF2, ARL13A, ALDH1A1, PID1, SERPINB7, CHSY3, TAFA5, PAX8, PTGS2, CCBE1, THSD7A, KYNU, EMP1, XDH, ATP10A, NFKBID, TNFSF14, PPP4R4, SERPINB8, SLC16A9, NFASC, CFD, IFITM2, CELSR2, LTB, INHBB, IQGAP2, AKR1C2, AKR1C4, EDA, PDZD8, LACC1, AQP3, ITGB4, AXIN2, CD82, FHDC1, EPS8L3, MB, TSPAN13, CNTN1, AOX1, FGG, ISG20, CA11, SERPINE1, SLAIN1, PTGFRN, DPYSL5, SMURF2, NT5E, IGFN1, INPP1, NRP2, PAPPA, PPARGC1A, UCP2, ATP8A1, LGSN, MACROD1, SYT6, PRODH, C2orf72, LHFPL6, RAPGEF5, CBFA2T3, SLC23A1, NAMPT, ITGA5, NCF2, BCO1, CXCL3, MAP3K5, ITPR2, CFB, GLP2R, C3, DOCK2, DMBX1, CPLX2, CHST2, GFPT2, TRAF1, CNTNAP3, AKR1C3, PLAU, CREB5, EBF1, TRANK1, JAG2, ZNF792, CD163L1, ADAMTS14, AGR2, TANC2, OLFML3, CXCL16, TOX3, TERT, FLT4, KRT85, MGAT4A, CD274, ECM2, CXADR, SYT7, MCTP1, IL1A, DMBT1, DMTN, MT2A, IL12A, SNORC, ANPEP, TTC9, FSTL4, SLC16A2, KRT15, NFKBIZ, RND1, ARHGEF4, NOTCH3, GALNT9, AKR1B10, SPRY4, COXFA4L3, PCDH9, MCF2L, IFFO2, F5, GPX2, AFAP1L1, LSR, CD22, SPOCK1, TSPAN2, ITGA1, CCN1, CTSH, CMPK2, BDKRB1, MMP2, GRB7, LARGE1, APOH, F2RL2, LIN7A, CTSS, RASGRF2, IL32, LYPD6, NUPR1, KRT86, TNIP3, AMPD3, CYP4F12, SAA2, TRIM36, SPOCD1, MPP1, EPB41L5, UPK3B, PDGFC, MAPK13, SYNGR4, NFKBIA, AHR, BDKRB2, VDR, SPON2, PDZK1, TDO2, SCD, TPPP, CORO2B, NPR3, RRAD, GRTP1, RAP1GAP, CYP4F2, CDH1, PRICKLE2, CADPS2, ACSL4, RNF182, PDK4, CACNG4, ANXA13, PLCH1, FRMD6, COL4A3, PLD5, BAIAP2L2, SEMA6B, HRH2, PTX3, MMP19, MUC5B, C1QTNF1, LCN2, CACNA1D, IL6, PTP4A3, C1orf116, A4GNT, MYCN, ARHGAP28, ARRB1, LMO7, ANG, PCOLCE2, HTR1D, BHLHE41, LHPP, SLAMF7, SPDEF, SP140, KCNQ2, ONECUT1, KIAA0040, SHH, ADGRF4, PPIF, PLEK2, KRT81, NAV3, NFKB2, FSTL1, ERLN, SIK1, SHROOM2, ACSM3, HNF4A, CHI3L2, FZD5, PLAUR, BCL11B, NRARP, STK17A, DSE, SAMD9L, PLEKHH2, MAML2, KLRC1, MED13L, ADAMTS12, EFHD1, SFRP4, UPK1B, PODXL, CXCL1, TNIP1, PRLR, KRT83, STAC, NKD1, GEM, GBP3, TRIML2, SLC29A4, VEPH1, BMPR1B, GDPD3, HRH1, IGFBP3, MAPT, SHISAL1, IL31RA, ANKRD24, BIN1, ARRB2, FHOD3, SRPX2, GBP2, ST3GAL4, GLIPR1, SERINC2, CGREF1, LAMC2, TMT1B, SCEL, COL4A6, HK1, NXN, ADAM23, SORCS2, SCARA3, DTNA, MUC5AC, LY6K, IFI16, ZC3H12A, SYT9, SNAI2, BMAL2, ABLIM3, SLC7A7, DEFB1, IL11, SDK2, SCN9A, SMPD3, RBFOX3, SERPINA1, SQOR, MYO5C, PIM1, MICAL2, COBL, VAV3, AKNAD1, CHST1, PRXL2A, INAVA, NCKAP5, FGB, FGA, MAP3K21, HDAC9, ABAT, TMEFF2, NFE2L3, ADRB2, KCNQ3, SEMA7A, PARP8, PLPP4, DENND1C, SLC25A37, TBC1D10A, PDE3A, JCAD, TGFBI, ETS1, MYCL, CATSPER1, DAPK1, IKBKE, RASSF9, SOD2, PON3, TSPAN18, RNF19A, ZDHHC11B, STC2, FGF18, KIF12, ADAM19, DDX60L, MYH15, HYAL1, COL4A4, ST6GAL2, ITGA2, LAMB3, FOXA1, AKR1B15, GPX3, GSAP, FA2H, BAAT, PLAT, TNFAIP3, CRISPLD2, DNER, PALM, TM4SF4, PDCD1LG2, BMP4, SLFN5, ADCY9, RNF144B, SORT1, GPR176, OVGP1, LIMA1, AKR1C1, LBH, SLPI, PRTN3, SLC29A2, MGAM, PROC, GLDC, KIAA1549L, SLC45A4, HUNK, IFNGR1, BMPER, PRUNE2, S100P, PCED1B, NR5A2, COL4A5, ANK2, PLEKHA6, F2, SH3RF3, CXCL5, NEDD4, PLXND1, CYP4F3, CAMSAP3, STOX1, PAQR9, PCSK9, NDRG4, MMP7, SCARA5, SLC16A6, KRT4, MAP2, ALOXE3, IER3, JUN, ANXA4, OASL, SELENBP1, VEGFC, RASSF6, STYK1, KCNQ5, CACNA2D2, SRGAP3, PSAPL1, FLRT3, KLHDC7A, CLDN1, NEDD9, AFAP1L2, PPL, SAA1, RAB11FIP4, IFI44, CORO2A, SCN1B, IGFL4, HHEX, RNF43, TMOD1, CA13, KRT8, CEACAM6, FXYD5, RAP1GAP2, DDC, B3GNT5, C6orf58, SYNE2, SLC22A4, FGD4, XKRX, DUSP8, CYP39A1, TSPAN7, NGF, SDC4, PRR15, LLGL2, OGFRL1, CCDC71L, PLAG1, STC1, QPCT, PDE8B, CGN, ZEB2, CGB8, FGL1, IGDCC4, C5, GAL3ST1, CXCL8, PDZK1IP1, MAFF, RAB15, SLC6A17, PRICKLE1, ICAM1, BCL2L15, ARHGAP31, FLRT2, BIRC3, MMP16, MYBL1, DOCK4, MTUS1, ADSS1, HMGA2, CCL20, FGFR4, CTSV, MYO1D, HES1, CSF3, BMP8B, CPA4
Column: 41598_2019_57285_MOESM2_ESM.xlsx-Table_S1-GeneSymbol
Caption: Dataset 2

Paper: PMC6962381
